Paper: PMC7338574
Gene lists read by software from the paper's tables and supplementary files (Rummagene). Names were converted to human gene symbols, whatever the organism studied; row order is not kept.

Column: Data_Sheet_1.docx-0-AKT1
Caption: (Burning Rock Biotech, Guangzhou, China). The genes included in the panel are listed in **Tables S1**  Click here for additional data file
Genes (14): ARID1A, CACNA1C, CBFB, ATRX, ATP2B3, ALK, ATM, BCL2L11, AQP7, BRCA1, ATR, APC, BRCA2, BRAF

Column: Data_Sheet_1.docx-0-CBL
Caption: (Burning Rock Biotech, Guangzhou, China). The genes included in the panel are listed in **Tables S1**  Click here for additional data file
Genes (14): CTNNA2, DDR2, CDKN2A, CSMD1, CSMD3, CCND1, CHEK2, DGKB, CDH1, CDK6, CDK4, CTNNB1, CYP4F3, CHEK1

Column: Data_Sheet_1.docx-0-EGFR
Caption: (Burning Rock Biotech, Guangzhou, China). The genes included in the panel are listed in **Tables S1**  Click here for additional data file
Genes (14): GATA3, FGF19, FGF4, FGFR1, ERBB3, ESR1, ERBB2, FGF3, FBXW7, ERBB4, FGFR2, FLT3, FGFR3, GNAS

Column: Data_Sheet_1.docx-0-HDAC2
Caption: (Burning Rock Biotech, Guangzhou, China). The genes included in the panel are listed in **Tables S1**  Click here for additional data file
Genes (14): HRAS, JAK1, MTOR, MUC6, KIT, MAP3K1, MET, IDH1, IDH2, MED12, MSH6, KIF6, KDM5A, KRAS

Column: Data_Sheet_1.docx-0-MYC
Caption: (Burning Rock Biotech, Guangzhou, China). The genes included in the panel are listed in **Tables S1**  Click here for additional data file
Genes (14): NTRK1, NF1, PBRM1, OMG, NEFH, NOTCH4, NEB, PDGFRA, PIK3CA, PCDH11X, NOTCH2, NF2, NFE2L2, NRAS

Column: Data_Sheet_1.docx-0-PIK3R1
Caption: (Burning Rock Biotech, Guangzhou, China). The genes included in the panel are listed in **Tables S1**  Click here for additional data file
Genes (14): RHOA, PPP2R1A, ROS1, RET, RNF43, PTCH1, PREX2, RAD51, RAD52, RB1, RAD50, PRKDC, RIMS2, PTEN

Column: Data_Sheet_1.docx-0-RUNX1
Caption: (Burning Rock Biotech, Guangzhou, China). The genes included in the panel are listed in **Tables S1**  Click here for additional data file
Genes (14): TP53, TCF12, SMAD4, SMO, TSC1, SYNE1, SOX2, TSC2, SF3B1, STK11, SPOP, TGFBR2, SETD2, TERT

Column: Data_Sheet_1.docx-1-ABL1
Caption: (Burning Rock Biotech, Guangzhou, China). The genes included in the panel are listed in **Tables S1**  Click here for additional data file
Genes (38): AKT3, AMER1, ATF1, AXIN2, ALK, ARFRP1, AKT1, AKT2, BCL10, ASXL1, BAP1, ARID1B, ARID2, ATM, ABL2, ATRX, ARAF, APC, AURKB, B2M, ARID1A, BBC3, ANKRD11, ACVR1, AURKA, ACVR1B, APCDD1, AXL, ATR, BACH1, BCL2, ADGRA2, AXIN1, AR, ASXL2, BARD1, ALOX12B, ARID5B

Column: Data_Sheet_1.docx-1-BCL2L1
Caption: (Burning Rock Biotech, Guangzhou, China). The genes included in the panel are listed in **Tables S1**  Click here for additional data file
Genes (38): CCNE1, CDKN2A, BTG1, CD276, CDKN1A, CCND2, CBFB, BRD4, BCL2L11, CBL, BCORL1, CDK4, CDK12, CDK6, BCOR, CDKN1B, BRCA1, CDK8, BLM, BRAF, BCL6, CARD11, BTK, CASP8, CD79A, CD274, CCND3, BCR, CD79B, BRCA2, CDKN1C, CCND1, BCL2L2, CALR, CDC73, BRIP1, BMPR1A, CDH1

Column: Data_Sheet_1.docx-1-CDKN2B
Caption: (Burning Rock Biotech, Guangzhou, China). The genes included in the panel are listed in **Tables S1**  Click here for additional data file
Genes (37): DICER1, DNMT3B, CRLF2, DDR2, CHD2, DAXX, CXCR4, CEBPA, CHD4, CIC, DIS3, E2F3, CSF1R, EED, CTNNB1, DCUN1D1, CUL3, DNMT1, DNMT3A, CRBN, DNAJB1, CSF3R, CHUK, CHEK2, CHEK1, CUL4B, CYP17A1, CRKL, CDKN2C, DOT1L, CTLA4, CREBBP, CENPA, CUL4A, CTCF, CTNNA1, CHD1

Column: Data_Sheet_1.docx-1-EGFL7
Caption: (Burning Rock Biotech, Guangzhou, China). The genes included in the panel are listed in **Tables S1**  Click here for additional data file
Genes (37): ERCC1, EZH2, FANCF, ERBB3, EIF4A2, ERBB2, ERCC4, FANCD2, EGFR, ERG, ABRAXAS1, EPHA7, EPHA5, EP300, EPHB1, FANCM, ERRFI1, FANCA, FANCG, EPHA2, EWSR1, EPHA3, EIF4E, ERCC2, ESR2, TENT5C, ERBB4, ERCC3, EPCAM, FANCI, ERCC5, FANCE, ELOC, EIF1AX, FANCC, EMSY, FANCL

Column: Data_Sheet_1.docx-1-FAS
Caption: (Burning Rock Biotech, Guangzhou, China). The genes included in the panel are listed in **Tables S1**  Click here for additional data file
Genes (37): FGF23, FBXW7, FCGR2B, FAT1, GSTT1, GREM1, FGFR2, GNA13, H2BC5, FYN, HGF, GID4, H3-3B, FOXA1, FGF12, H3-3A, H3C2, H3C1, GPS2, FOXL2, GSK3B, FGF7, FAT3, HDAC4, FGFR3, HDAC1, GATA4, H1-2, GABRA6, GRM3, FRS2, FGF6, GSTM1, HDAC2, FGFR1, GATA6, FGF10

Column: Data_Sheet_1.docx-1-HIST1H3C
Caption: (Burning Rock Biotech, Guangzhou, China). The genes included in the panel are listed in **Tables S1**  Click here for additional data file
Genes (38): IKBKE, INPP4A, H3C12, H3C4, INHA, H3C6, IRS1, IGF1, IL10, H3C13, HRAS, INPP4B, H3C8, ICOSLG, IRF2, IDH2, IGF1R, IL7R, HSP90AA1, HLA-A, HNF1A, HOXB13, H3C14, HNF1B, IKZF1, INHBA, H3C7, IDH1, IRS2, H3C11, IRF4, IFNGR1, H3-4, INSR, H3C10, HSD3B1, IGF2, ID3

Column: Data_Sheet_1.docx-1-JAK1
Caption: (Burning Rock Biotech, Guangzhou, China). The genes included in the panel are listed in **Tables S1**  Click here for additional data file
Genes (36): KLHL6, MAPK1, MED12, LRP1B, MCL1, KMT2D, MDM4, LMO1, LZTR1, MAP3K14, KEAP1, KEL, MAP2K2, KIT, MAP3K13, LATS1, MAP3K1, MAX, MAP2K1, MAP2K4, KRAS, KDM6A, JAK3, JUN, MALT1, KMT2A, MDM2, JAK2, KLF4, KDM5C, KDR, KDM5A, LYN, LATS2, KMT2C, MAP3K3

Column: Data_Sheet_1.docx-1-MEF2B
Caption: (Burning Rock Biotech, Guangzhou, China). The genes included in the panel are listed in **Tables S1**  Click here for additional data file
Genes (37): MEN1, NKX3-1, MLH3, MGA, MSH2, MYOD1, MITF, NF1, MYD88, NBN, NPM1, NF2, MRE11, NOTCH2, NEGR1, MET, MST1R, MLH1, MSH6, NCOR1, NFE2L2, NCOA3, NRAS, MUTYH, MSH3, MPL, NKX2-1, MTOR, NOTCH4, MYC, NEB, MYCL, MST1, MYCN, NOTCH3, NR4A3, NOTCH1

Column: Data_Sheet_1.docx-1-NRG1
Caption: (Burning Rock Biotech, Guangzhou, China). The genes included in the panel are listed in **Tables S1**  Click here for additional data file
Genes (37): NTRK2, NUP93, PIK3CG, PLCG2, NTRK1, PIK3C2B, PBRM1, PGR, PARP2, PLK2, PIM1, PHOX2B, PAK3, PALB2, PDCD1, NTHL1, PIK3CD, PDCD1LG2, PIK3R1, PARP4, PMAIP1, PAX5, NTRK3, PRKN, PAK5, PIK3R3, PDGFRB, PIK3CB, PIK3R2, PIK3CA, PIK3C2G, PARP3, PARP1, PAK1, NSD1, PIK3C3, PDK1

Column: Data_Sheet_1.docx-1-PMS1
Caption: (Burning Rock Biotech, Guangzhou, China). The genes included in the panel are listed in **Tables S1**  Click here for additional data file
Genes (37): RAD51C, RANBP2, PTPRT, RASA1, PTEN, RAD51, RAD51D, PMS2, PTPRD, POLD1, QKI, POLE, PPM1D, RAB35, RAD51B, RAD52, PTCH1, PRDM1, PRSS8, PPP2R2A, RAC1, RAF1, RB1, PRKDC, RARA, PNRC1, PREX2, RAD50, POM121L12, PTPRS, PRKAR1A, PTPN11, PPP2R1A, RAD54L, PPP6C, PTK2, RAD21

Column: Data_Sheet_1.docx-1-RBM10
Caption: (Burning Rock Biotech, Guangzhou, China). The genes included in the panel are listed in **Tables S1**  Click here for additional data file
Genes (38): SDHAF2, SH2B3, RUNX1, SMARCD1, RPS6KA4, SMARCB1, SH2D1A, SNCAIP, SMO, RNF43, RHOA, REL, COP1, RUNX1T1, RPA1, SETD2, SLIT2, SDHD, SLX4, RYBP, ROS1, SMARCA4, RPS6KB2, RICTOR, SDHA, RECQL4, SDHC, SOCS1, SHQ1, RPTOR, SMAD3, SMAD4, RHEB, SDHB, RET, SMAD2, RIT1, SF3B1

Column: Data_Sheet_1.docx-1-SOX2
Caption: (Burning Rock Biotech, Guangzhou, China). The genes included in the panel are listed in **Tables S1**  Click here for additional data file
Genes (36): SRC, TERT, STK40, SOX17, TOP1, TCF3, TET2, TCF7L2, TNFRSF14, SPOP, TMEM127, TAF1, TOP2A, STAT5B, TGFBR2, STK11, SPTA1, TACC3, SUFU, SPEN, TNFAIP3, TNFSF11, SRSF2, SOX10, STAG2, SYK, TGFBR1, TET1, TBX3, STAT4, STAT3, TP53, TIPARP, SUZ12, SOX9, STAT5A

Column: Data_Sheet_1.docx-1-TRAF2
Caption: (Burning Rock Biotech, Guangzhou, China). The genes included in the panel are listed in **Tables S1**  Click here for additional data file
Genes (26): XRCC2, ZRSR2, WT1, XPO1, ZNRF3, VTCN1, ZBTB2, VEGFC, YAP1, XIAP, U2AF1, ZFHX3, VEGFA, TSC1, TSHR, WRN, ZNF703, CCN6, XRCC3, TSC2, TRRAP, TRAF7, ZNF217, VEGFB, VHL, YES1
